Paper: PMC12206630
Source: Rummagene, which extracts columns of genes from supplementary tables. Genes are given as human symbols even where the study used another organism, and not in the table's order.

Column: fendo-16-1571136.nxml-Table_1-Gene
Genes (10): ACAN, FBXW11, GNAS, NPR2, PRMT7, PRKAR1A, EXT1, POGZ, PTHLH, IHH

Column: fendo-16-1571136.nxml-Table_4-Diagnosis
Genes (8): FBXW11, NPR2, PTHLH, PRMT7, AUTS2, ACAN, POGZ, PRKAR1A
